Paper: PMC8261504 (part 66 of 183)
Source: Rummagene, which extracts columns of genes from supplementary tables. Genes are given as human symbols even where the study used another organism, and not in the table's order.

Column: ADVS-8-2101458-s013.xlsx-S_Table_8_3_GSE21032-Unnamed_186
Caption: Supporting Table 8.3  Click here for additional data file
Genes (460): ABCG1, ABHD11, ABHD5, ACOT13, ACOT9, ADA, ADGRE1, ADGRG1, ADGRL4, ADPRM, AFF3, AFM, AGA, AGAP1, AGPS, AK5, AKAP12, AKR1D1, ALDH1A1, ALKBH2, ANKRD26, ANKZF1, ANXA4, AP1S2, APOBEC3B, APOD, APOL2, AQP7, ARFGEF1, ARHGAP5, ARL6IP6, ARPC1B, ARPC2, ATF7, ATP1B1, B4GALT6, BANK1, BASP1, BCAT2, BCL2L1, BCOR, BEX2, BIRC5, BLM, BMP8B, BRIP1, BTAF1, BTBD8, C11orf96, C1D, CA4, CABCOCO1, CACNA1G, CAMP, CAVIN1, CBFA2T2, CBX1, CBX7, CCDC33, CCDC80, CCN4, CCNA2, CD4, CD59, CD79A, CD96, CDC37, CDK1, CELA2B, CENPI, CETN2, CFAP69, CHST2, CITED2, CLDN7, CLIP4, COX7A2, CPEB4, CPM, CRIM1, CSF1, CSRNP3, CST7, CTDSPL2, CTIF, CTSO, CTSS, CTSZ, CUL1, CUTC, CXCL12, CXCR4, CYB5R2, CYC1, CYGB, CYP24A1, DAP, DAXX, DBNDD1, DBNDD2, DCTPP1, DDIT4, DDX27, DIS3L, DKK1, DLGAP5, DNAJC5, DNAJC6, DPYSL3, DPYSL4, DSCC1, DSP, DTD2, DTL, DUSP7, E2F1, ELAVL1, ENPP2, ENPP7, EPB42, EPO, EPRS1, EPSTI1, ETFDH, EVI2A, EYA1, F12, F5, FAIM, FAM111A, FBXO15, FBXO32, FBXO9, FCGR2A, FERMT2, FGF18, FHOD1, FKBP2, FLOT1, FLRT1, FNBP4, FNDC3A, FRMD4A, FSTL3, FTSJ1, GADD45B, GART, GCH1, GEMIN6, GFRA4, GGH, GINS3, GLCCI1, GNG2, GNMT, GOLGA4, GPR137B, GPRC5A, GPS1, GRK4, GRK6, GTPBP8, H3C8, H4C12, HBE1, HCLS1, HES7, HEXA, HLA-G, HMGCR, HNRNPH2, HOXB13, HOXB5, HOXC5, HPN, HSPA2, HTR4, IFFO2, IFNA5, IFNB1, IFT80, IGLL5, IGSF8, IL11, IL12RB2, IL21R, IL2RA, IMMT, INPP5A, INSIG2, INSM2, IPO5, IQGAP2, IRAK1, ITGB1, ITGB4, ITGB7, ITM2A, JUND, KALRN, KAT2B, KCNN3, KIF11, KIF18A, KIF2C, KLHL7, KLRK1, KMT2A, KRT34, KRT7, KRT81, L3MBTL1, LAMC2, LEMD1, LEP, LIFR, LIPA, LMO4, LOXL2, LRRK1, LTV1, LYSMD2, MACROH2A1, MAGED1, MAN2A1, MANSC1, MAOA, MAP2K1, MAP7D1, MAPRE3, MARCO, MCHR2, MDN1, MED13L, MEGF9, MFN2, MLLT11, MLPH, MNT, MORF4L2, MPHOSPH8, MTOR, MYBL2, MYH10, MYH11, MYL4, MYL9, MYO1E, MYO7A, NAB1, NALF1, NAMPT, NASP, NCALD, NCK1, NCOA2, NDC80, NDUFB2, NECTIN1, NEFL, NEURL2, NF1, NGF, NME8, NPB, NPHP1, NPR2, NR2C1, NRAP, NREP, NRG2, NT5DC1, NTAN1, NTHL1, NUCB1, NUCLEOLIN, NUMA1, NUP214, NXF1, ODC1, OGFOD2, OLFM1, OPTN, OR1J1, OR5M10, OSBPL10, OSMR, P2RY2, P3H4, PBX1, PDE4A, PDE7A, PDE9A, PDXDC1, PGAP1, PHB2, PI3, PIAS3, PIAS4, PIK3CD, PITRM1, PKD1, PKP4, PLCB3, PLK1, PLOD2, PLPP3, PLXNB2, POLA1, POLE2, POLR1D, POLR1G, POLR3B, POLR3F, POR, PPIF, PPL, PPM1H, PPP1R16B, PPP1R3C, PPP2R2A, PQBP1, PRC1, PROK2, PSD3, PSMC3, PSMD11, PSMD14, PTGER4, PTP4A1, PTPN18, PTTG1IP, QRFPR, RAB11A, RAB24, RAB40B, RAB5B, RALGAPA2, RALGDS, RASD1, RASGEF1A, RBM27, RCAN1, RCN2, RHOA, RNF144B, RNF167, RNF19B, RO60, RPL23, RPL32, RPL37A, RPS27, RPS9, RTN4, S100A10, S100A12, S100A16, SACK1H, SAXO1, SBF2, SCHIP1, SCML1, SEMA3B, SEMA5A, SETDB1, SGTA, SHCBP1, SHTN1, SKP2, SLC17A1, SLC20A1, SLC28A1, SLC28A3, SLC35G2, SLC47A1, SLCO1A2, SLFN11, SMAP2, SMG7, SMOC2, SNRPC, SNX16, SOX4, SP100, SPATA24, SPATA2L, SPTLC1, SREBF1, SRSF1, SRSF3, SSPN, SSR1, SSR4, SSRP1, ST3GAL1, ST7, ST8SIA4, STEAP1, STRN3, SULT1B1, SULT2B1, SYNJ1, SYT11, TAF1D, TBX15, TC2N, TCF19, TEAD1, TES, TGFB3, TGFBR3, TH, TIAM1, TIMELESS, TIPARP, TK1, TK2, TMED4, TMEM184C, TNFSF9, TOMM70, TOP2A, TPX2, TRIM31, TRIP13, TSLIG3B, TSPAN1, TSPAN6, TTYH1, TUBA4B, TUBB2A, TWSG1, TXNIP, TYMS, TYW5, UBE2G2, UCKL1, USP14, VEGFA, VIPR1, VPS4B, VWA5A, WASHC3, WNT2, WNT5A, XRCC1, YIPF1, YWHAH, ZBTB7B, ZEB2, ZFYVE16, ZIC1, ZNF146, ZNF529, ZNF555, ZNF574, ZNF600, ZNF653, ZXDC

Column: ADVS-8-2101458-s013.xlsx-S_Table_8_3_GSE21032-Unnamed_187
Caption: Supporting Table 8.3  Click here for additional data file
Genes (462): ABCA3, ABCC11, ABCE1, ACADM, ACER3, ACOX2, ACSBG1, ACSL1, ADAM12, ADAM8, ADCY5, ADH4, ADISSP, AFF4, AK4, AKAP9, AKT3, ALDH1A1, ALDH5A1, ALDH7A1, AMBP, AMBRA1, ANKRD46, ANKRD54, ANLN, ANP32E, AP2A2, APOBEC3B, APOO, AQP9, ARF4, ARSL, ASMTL, AURKB, B4GALT5, B9D1, BAMBI, BBS2, BCL2A1, BCL2L12, BHLHE40, BIRC2, BMP7, BMP8B, BMPR1A, BTBD1, C10orf88, C1orf116, C2orf72, C3orf52, C8orf82, CABYR, CAMKK1, CAT, CBFB, CBS, CCDC91, CCL26, CCNA1, CCNB1, CCNB2, CCT6A, CD14, CD200, CD48, CD81, CDC20, CDC34, CDH4, CEP19, CETN2, CETN3, CFB, CFDP1, CFL2, CHPT1, CHRNE, CHTOP, CLEC7A, CLIP1, CLSTN1, CLTA, CLTCL1, CNBD2, CNOT4, COL1A1, COL4A1, COMT, COPS3, COQ10B, COX11, CPSF4, CRIP1, CRYAB, CSF3, CTBP2, CTCF, CTSB, CUL5, CXCR5, CYP27B1, CYP2E1, CYP4F22, DAAM1, DAP3, DDIT3, DDX20, DECR2, DEFB135, DGCR6, DLGAP5, DLX2, DMRT1, DMXL2, DNAJA1, DNAJA4, DNAJB2, DNAJB4, DNAJC27, DNTT, DOK7, DPYS, DSCC1, DUSP6, EEA1, EEF1B2, EEF2, EID2, EIF3B, ELOB, ENPEP, ENTPD1, ETNK1, EXO1, F2RL2, F2RL3, F3, FAM110B, FAM135A, FANCL, FAXDC2, FLVCR2, FN3K, FOCAD, FOSB, FOXA1, FOXC1, FUBP1, FUS, FYB1, FYN, GAD2, GALR3, GCDH, GCH1, GDA, GDF15, GGCX, GIMAP4, GLRB, GNAQ, GNGT1, GON7, GPR155, GPR88, GPSM3, H1-10, H2BC12, H3-3B, H4C11, HAUS7, HBD, HDAC5, HEATR6, HEG1, HOXC5, HOXD12, HPCAL1, HSPBAP1, HTR5A, HTRA3, ICAM2, ID2, IFITM2, IGDCC4, IGFBP4, IGSF3, IL10RB, IL11RA, IL12A, IL20, INTS2, ITCH, ITGA2B, ITGA3, KCNK1, KCNK10, KCTD17, KHSRP, KIAA1755, KIF11, KIT, KLHL5, KNTC1, KRTAP4-9, LACC1, LAD1, LAMC1, LBP, LDLRAD4, LIPT1, LNPK, LPL, LRRC43, LYAR, LYSET, MAGOH, MAP2K2, MAP2K3, MAP4K4, MAPK1IP1L, MARCKS, MB, MBIP, MBOAT2, MCHR2, MCM6, MCOLN3, ME2, MECOM, MEDAG, MET, METAP1, MICAL2, MKI67, MMP2, MRGPRF, MRPL37, MRPS5, MRTO4, MSH6, MTAP, MUC1, MUC15, MVP, MXI1, MYL4, MYL6, MYO10, MYRF, N4BP1, NARF, NAT9, NBN, NCF1, NCOA3, NCOA7, NDC80, NDUFAF8, NET1, NONO, NR4A1, NTAQ1, NUCB1, OCA2, OGFR, OIP5, OR1B1, OR5L2, OR6M1, ORC6, OSBPL3, OSMR, OTUB2, OXCT1, P2RY4, PAAF1, PARD3, PCDH17, PCLAF, PCNP, PDE5A, PDIA4, PDLIM1, PEX11B, PFKM, PFN2, PGAM1, PHF3, PHGDH, PLAC8, PLCB1, PLEKHB2, PLK2, PLOD3, PLPP3, PLSCR3, PMF1, POLA2, PPARD, PPM1K, PPP1R3C, PPP2R5A, PRDX1, PRDX5, PRKCSH, PROK1, PRSS33, PRTN3, PSEN2, PSMC4, PTCH1, PTK6, PTN, PTPN22, PTPRE, PTPRN, QRICH2, QTMAN, RAB38, RABEP1, RABGAP1L, RAD18, RAF1, RANBP1, RASSF5, RBM15B, RBM41, RC3H1, RCAN2, RECQL5, RGS17, RHOA, RIN3, RMDN1, RNF17, RNF19B, RNF216, RNF41, RPL34, RPS10, RRP12, RRP15, RXRA, SAE1, SAT1, SCAP, SDHC, SEC61B, SELENOH, SELENOP, SEMA7A, SERPINA3, SERPINB1, SERPINB5, SERTAD3, SGO1, SH3BP4, SKIL, SLA, SLC1A4, SLC25A47, SLC26A11, SLC27A3, SLC34A1, SLC38A6, SLC38A9, SLC39A14, SMC1A, SOCS2, SORBS2, SPC25, SPCS2, SPCS3, SPEG, SPIB, SPIRE1, SPRED2, SRRM1, SRSF8, SSX1, ST3GAL2, ST6GAL1, ST8SIA4, STAT6, STIL, STRAP, STT3A, SULT1C2, SULT2B1, SUPT20H, SUPV3L1, SYNGR1, SYNJ2, SYT2, TARDBP, TBC1D5, TCAP, TENM1, TESMIN, TEX13B, TFAP2A, THBS1, TIMP1, TLCD4, TLE1, TLN1, TM4SF1, TMED3, TMEM125, TMEM126A, TMEM144, TMEM209, TMPO, TMSB10, TMTC1, TNFSF9, TOMM5, TOR1AIP1, TPD52, TPH1, TPR, TPST1, TPST2, TRAF1, TRAF6, TRAIP, TRAK2, TRAM2, TREM1, TRIB3, TRIM24, TRIM63, TRPC1, TSPAN31, TSPAN32, TSPO, TTLL11, TUBA1C, TUBA4A, TUBB2A, TUBD1, TWF1, UBE2V2, UCK2, UFD1, UNG, VAPA, VAV3, VPS13A, VSTM4, WDR47, WIPF2, WNT11, WTAP, ZBTB38, ZFP42, ZHX3, ZNF182, ZNF250, ZNF273, ZNF639

Column: ADVS-8-2101458-s013.xlsx-S_Table_8_3_GSE21032-Unnamed_188
Caption: Supporting Table 8.3  Click here for additional data file
Genes (455): AAAS, ABCC6, ACER2, ACTL6A, ACTN2, ADAM10, ADAMTS15, ADAP1, ADGRB1, ADK, ADNP, AFM, AFTPH, AGTPBP1, AGTR1, AHR, AKT2, ALAD, ALAS2, ALPK2, ALYREF, AMPD2, ANAPC5, ANKRD11, ANKRD24, ANKRD28, ANKRD36B, ANKZF1, ANP32B, ANXA10, ANXA5, AP1G2, AP4M1, APBB1IP, API5, APP, ARFGEF1, ARFGEF3, ARHGAP26, ARHGDIB, ARID5A, ARL6IP1, ARMH4, ARRB1, ARSF, ARSI, ATP5IF1, AXL, BATF3, BCLAF1, BIRC5, BOD1L1, BRCA1, BRD2, C14orf119, C1RL, CACFD1, CALM1, CASR, CCDC149, CCL4, CCN4, CCN5, CCNA2, CCNB1, CD200, CD24, CD48, CDC42BPA, CDCA8, CDS1, CEACAM3, CFAP69, CFL2, CFLAR, CGN, CHAF1A, CHUK, CKS2, CLTB, CMKLR2, CNTLN, COL11A1, COL4A3, COL8A2, COX7B, CPNE2, CREBZF, CSDC2, CSN1S1, CTDSPL, CTSH, CTSZ, CUL1, CXCL10, CXCL12, CYB5B, CYCS, CYP1A1, CYP2J2, DBX2, DEFB136, DEPTOR, DGKI, DGUOK, DIAPH2, DIPK1A, DLX4, DMGDH, DNAJA1, DNM1, DPYS, DTYMK, DUSP7, ECI1, ECT2, EGR4, EIF2S2, EIF3H, ELK3, ELMO1, EMC2, EMC8, ENC1, ENPP5, EPHB1, ERI1, EXOSC4, FABP3, FABP7, FAM107A, FAM110C, FAM184A, FBXL7, FBXW11, FCGR2B, FGA, FKBP11, FLNC, FOS, FOXC1, FOXD3, FOXM1, FRAT2, FST, FUT3, FXYD5, FZR1, GABRA1, GADD45A, GAS6, GBP1, GCNT2, GCSH, GDF2, GIPC1, GLYR1, GM2A, GMPPA, GNA13, GNG2, GPRIN2, GPT, GRB2, GRK5, GSTCD, GYS1, H3-3B, H4C3, HACD2, HACD3, HAGH, HBG1, HENMT1, HLA-DRA, HMBS, HNRNPD, HOMER3, HOPX, HRAS, HSPA13, HSPG2, HTR6, IARS2, ICE2, IFITM2, IFNL1, IGFBP3, IGSF6, IL12A, IL12B, INPP4B, INTS7, ISCU, ITGB3, ITPR2, IVNS1ABP, KALRN, KANK3, KBTBD8, KCNK10, KLF4, KLHL12, KLHL13, KLHL21, KLHL24, KNSTRN, KPNA4, KRTCAP2, KYNU, LAMB1, LAMB3, LAMP3, LAPTM4A, LARP4B, LHPP, LMO1, LNP1, LPP, LRFN5, LRRC59, LTAP1, LUZP1, MAP2K6, MAP3K12, MAP3K14, MAPK13, MARVELD2, MCEE, MCHR2, MCM2, MDH1B, MED12, MEF2C, MFSD6, MGAT4A, MGLL, MGST1, MINK1, MIOS, MITF, MRC2, MRPL22, MRPL35, MX1, MXRA8, MYL12B, MYO10, MYO1B, MYO5A, NAF1, NARF, NBL1, NCEH1, NCOA1, NCOA3, NDC1, NDUFA13, NECTIN4, NEFH, NFIL3, NID1, NISCH, NNT, NOCT, NOL6, NPAS2, NR0B1, NR1H3, NTSR1, NUP160, OGT, OLIG2, OR1E1, OR2AG1, OR56B1, OR6X1, P2RY6, PAF1, PAK3, PAK6, PANK3, PBK, PCDHGC5, PCSK5, PDE8A, PDLIM1, PDLIM4, PDSS1, PDXP, PFKP, PGM3, PHF3, PHLDA2, PI4KB, PIGS, PIP4K2C, PIPOX, PITRM1, PKIA, PKP4, PLCG2, PLD3, PLEKHA2, PLPP3, PMAIP1, PNP, POLR2F, POP1, PPOX, PPP1R9A, PPP2R5B, PRKCE, PRKG2, PRLR, PRSS1, PRUNE1, PRXL2B, PSEN1, PSMC5, PTGDR2, PTH2, RAPH1, RARA, RBBP9, RBM25, RENBP, RET, RFXANK, RGS2, RHD, RHOQ, RIOK3, RMND5A, RNASE1, RPL10L, RPL35A, RPS11, RRP9, RSBN1, RUBCN, RUNDC3B, S100A9, SAP18, SC5D, SCG3, SCN1A, SCOC, SEC61A1, SEC61A2, SERBP1, SERPINC1, SIGIRR, SIM1, SIX4, SLC10A6, SLC18A1, SLC1A3, SLC1A5, SLC25A5, SLC29A1, SLC2A1, SLC4A7, SLC7A11, SMARCAD1, SMC3, SMIM15, SOD3, SOX10, SP100, SP140L, SPHK1, SPOCK2, SPPL2B, SPSB2, SQOR, SRPK2, SRPX, SRSF12, SRSF3, SRSF7, ST3GAL3, STAT5B, STC1, SULT2A1, SYF2, SYNGR2, TAF1, TAF15, TCIRG1, TEAD4, TELO2, TENM1, TFRC, TGFB2, TGFBI, TGFBR2, THAP4, TIAL1, TIPARP, TLNRD1, TM4SF1, TMEM126A, TMEM131, TMEM132D, TMEM232, TMEM62, TNFAIP3, TNFRSF12A, TNFRSF14, TNNT1, TOPBP1, TPO, TPRKB, TRAK1, TRIM22, TRIM59, TRIO, TRIP12, TRMT10A, TRPC5, TSC22D4, TTC13, TTC34, TTC38, TTK, TTLL10, TUFT1, UCP1, UPP1, UQCC2, UTS2, VHL, VPREB3, VPS35L, VPS72, WAC, WDR12, WDR37, WDR4, XPO1, XTBD1, YWHAE, ZFAND1, ZFYVE26, ZFYVE27, ZNF217, ZNF274, ZNF292, ZNF329, ZNF540, ZNF623, ZNF667, ZNF746, ZWILCH

Column: ADVS-8-2101458-s013.xlsx-S_Table_8_3_GSE21032-Unnamed_189
Caption: Supporting Table 8.3  Click here for additional data file
Genes (453): AASS, ABAT, ABHD2, ACAD10, ACER2, ACKR1, ACTG1, ADAM9, ADAT1, AFF4, AGFG2, AHCYL1, AKR1B10, ALKBH8, AMDHD2, ANGPT2, ANGPTL4, ANKRD13A, ANKRD37, APEX2, APOC1, APOL6, ARG2, ARHGAP19, ARHGAP31, ASAP1, ASGR1, ASPA, ASS1, ATP5MC1, ATP6V0A1, ATP7B, ATP9B, ATXN1, AZGP1, B4GALT4, BBS5, BCAM, BCL2L1, BCLAF1, BICRA, BIRC3, BIRC5, BMP7, BNC1, BRAP, BRSK1, BRSK2, BTBD10, BTN2A2, BTN3A3, CACNG3, CAMSAP2, CAPG, CASTOR1, CCDC47, CCDC81, CCDC88B, CCL2, CCNK, CCT6A, CD274, CD4, CD52, CDC25B, CDK5, CEACAM5, CENPL, CEP350, CEP41, CFAP45, CHI3L2, CHRNA6, CHST2, CHST8, CIT, CITED2, CKS2, CLCA1, CLDN3, CLPB, CLTC, COA4, COCH, COL1A1, COMMD10, COPS4, COTL1, COX5B, CRHBP, CRISP3, CSAD, CTHRC1, CTNNA3, CTPS1, CUL2, CWC22, CXCL1, CXCL6, CXCL8, CXCR4, CYLD, DAAM1, DBF4, DCK, DDX21, DEFB134, DFFA, DHODH, DLG2, DONSON, DPF3, DPYS, DPYSL3, DRAM2, DRC3, DSG3, DUSP5, DUSP6, E2F2, E2F6, EED, EIF2AK2, EIF3B, ELL, EMCN, ENDOU, ERFE, ERICH5, ESPL1, ETNK1, ETV7, EXT1, EZR, F2RL1, F3, FAM161A, FAM219B, FANCE, FBXO10, FEN1, FGGY, FJX1, FKBP4, FLNC, FOCAD, FOXD1, FOXO4, FSTL3, FTL, FXR1, GADD45B, GALNT6, GALR3, GAPDH, GAS1, GATA6, GBP1, GDF3, GFPT1, GLCCI1, GLDC, GOT2, GSTZ1, GZMK, H2AC13, H2AX, H4C8, HELZ, HLA-C, HMG20A, HMMR, HOOK3, HPD, HSD11B1, HSPA5, HSPD1, HTR7, ICAM2, ID2, ID4, IDE, IFI30, IFIT3, IFIT5, IFT122, IGLL1, IL13, IL20RB, IMPA2, INHBA, INSR, IRF1, IRF8, ISYNA1, ITGB1, ITPKB, ITPRIPL2, JAZF1, JPH1, KDR, KIAA0930, KIF4A, KISS1R, KLHL20, KMT2A, KMT5B, KRTAP21-1, KXD1, LAMA3, LARS2, LBX1, LDAH, LGALS3, LHFPL1, LIN28B, LIPC, LMO2, LPAR2, LPIN2, LRAT, LRIF1, LSP1, LTBP3, LYG1, MAD1L1, MAOA, MAP1LC3B, MAPK8IP2, MAVS, MCL1, MCM4, MED13, MFAP3, MFAP4, MFSD6, MGAT1, MINDY2, MKNK1, MMUT, MPEG1, MRPS14, MS4A6A, MSH6, MTA3, MTF2, MTHFD1L, MUC16, MVK, MYO1C, MYOC, MYOD1, NAMPT, NCAPG2, NCOA2, NEBL, NECAB3, NEDD1, NFAT5, NFKBIZ, NIM1K, NMBR, NMT1, NOL6, NUDT2, NUP98, OR6B2, OR8G5, ORC1, OSTF1, OXR1, P2RY11, P4HB, PADI4, PAGR1, PAN3, PAPOLA, PARD6A, PARK7, PBX3, PCCA, PCK2, PCLAF, PDXK, PES1, PEX7, PFN1, PGD, PGK1, PGLYRP2, PHTF2, PIM1, PIP4K2C, PITPNC1, PLAAT1, PLEKHH3, PLEKHO1, PLLP, PLOD1, PLPP5, PNMA1, POLR2L, POU2AF1, PPM1L, PPP2R5C, PPRC1, PRLR, PROS1, PRPS2, PRRG4, PRSS12, PSD4, PSMC6, PSMD6, PTBP1, PTPN13, PTPRZ1, PWWP2B, PYCR1, RAB2A, RAB31, RAB3D, RAD54B, RAMP2, RARB, RARG, RASA4, RBMX, REV1, RFC4, RGCC, RGS14, RND3, RNF10, RPL19, RPL21, RPL37, RPL7, RPN2, RPS12, RPS14, RRBP1, RTN4R, RUNDC1, RYR3, SAMM50, SAR1B, SCN4B, SCRIB, SCRN1, SDHD, SEMA3C, SEMA4A, SEMA4B, SERINC1, SERPINB1, SFI1, SGPL1, SH3BGRL, SHC2, SHOC2, SLC17A7, SLC18A2, SLC26A4, SLC30A9, SLC31A1, SLC38A2, SLC39A4, SLC44A1, SLC4A1AP, SLC67A2, SLCO4C1, SLIT1, SMAD7, SMARCC1, SMG1, SNAP23, SOCS1, SORL1, SPAG4, SPANXC, SRRM1, ST14, STBD1, STC1, STX11, SYMPK, SYNC, SYNJ2BP, SYNPO2, SYTL1, TACSTD2, TADA3, TAGLN2, TAOK1, TBXT, TFAP4, TGFBRAP1, TGIF1, TIMM50, TIMP3, TLK1, TMEM168, TMEM176A, TMEM67, TMPRSS2, TNFRSF12A, TNPO2, TOP2A, TOR1AIP1, TPM1, TRIM16, TRIM31, TRMT6, TRMT9B, TROAP, TRRAP, TSC2, TSGA13, TSHB, TSPAN4, TUSC3, UBA52, UBAP2, UBAP2L, UBASH3A, UBOX5, UNC5B, USP13, USP36, UTF1, VAMP8, VAV1, VHL, VN1R3, WARS1, WASF1, WDR3, WDR73, WNK1, WRNIP1, ZDHHC12, ZDHHC2, ZFPM2, ZFR, ZMAT3, ZMYM1, ZNF232, ZNF493, ZNF518A, ZNF605, ZWINT, ZXDB

Column: ADVS-8-2101458-s013.xlsx-S_Table_8_3_GSE21032-Unnamed_190
Caption: Supporting Table 8.3  Click here for additional data file
Genes (441): ABCC4, ABCC5, ABHD8, ACSL1, ACSL3, AFF3, AGAP1, AHNAK, ALCAM, ALDH3B2, ALDOA, AMFR, ANGPTL2, ANKRD12, APLP2, ARF4, ARFGEF1, ARHGAP45, ARL1, ARL4A, ARPC5L, ASMTL, ATF7IP, ATG14, ATP5F1C, ATRAID, ATXN1, AUTS2, AVIL, AZIN1, BAALC, BARX1, BASP1, BTBD10, BTRC, BUB1B, C3, CAD, CBLB, CBLC, CC2D2B, CCDC85B, CCDC88B, CCNA2, CCR10, CD6, CDC42, CDCA7, CDH10, CDH8, CDKN2C, CEBPE, CELF1, CENPP, CEP15, CEP85, CFLAR, CHMP4C, CHRFAM7A, CHRNA9, CLDN4, CLHC1, CLINT1, CLIP1, CNN1, COL10A1, COL5A1, COPS8, COX7A1, CPAP, CRISPLD1, CROT, CSAD, CSRP2, CTDSPL, CTSD, CXCL5, DAB2, DAD1, DAGLA, DCAF7, DCAKD, DCTN4, DDIT3, DDX18, DEPTOR, DNASE2B, DPP6, DPT, DPY19L2, DST, DUSP2, DYRK1B, ECHS1, EDRF1, EEF2K, EFHC1, EGLN1, EGR1, EHBP1L1, EIF4G2, ELANE, ELOVL6, EN1, ENG, ENOX2, ENY2, EPHA8, ERI2, ERO1A, EXO5, F13A1, FABP1, FABP7, FAM110C, FAM117A, FAM90A10, FANCA, FANCI, FBN2, FCHSD2, FHL2, FOS, FOXD1, FOXD4L4, FOXN3, FRK, FSCN1, FUBP1, GALR3, GATM, GBE1, GCHFR, GCLC, GINS2, GLS, GMDS, GMPR, GNB4, GOT2, GPC1, GPM6B, GPR146, GRIP2, GRPEL1, GRSF1, GSDMD, GSN, GSTM5, GZMA, H1-2, H2AC13, H2BC9, H4C2, HAS3, HCK, HDAC1, HEBP1, HIPK2, HMGN1, HOMER3, HOXA6, HOXB2, HOXD10, HPF1, HSD17B10, HSPB1, HSPB8, IAPP, ICAM1, ID3, IDH1, IFFO1, IFI35, IFIH1, IFNL1, IGFBP6, IGFBP7, IL15, IL1R2, IL4R, INSIG1, IPCEF1, IRAK1, IRF2, IRS1, ITGB7, JMJD1C, JUNB, KATNBL1, KCNS3, KDM4B, KIDINS220, KIF2A, KLHL21, KLK7, LBR, LCA5L, LDHB, LGALS3, LIMA1, LONRF2, LRP2BP, LTBP4, LURAP1L, LY96, MAD2L2, MAGEH1, MALL, MAP3K1, MAP3K2, MAP3K9, MAPK1, MASTL, MBD2, MBOAT2, MECR, MED9, MEPCE, MGAT2, MIA3, MIOS, MLLT6, MMP9, MMS22L, MON1A, MORC2, MPDZ, MR1, MRPS11, MRPS12, MSC, MSL3, MST1R, MTMR3, MYF5, MYOG, MYORG, NAA16, NAPEPLD, NCF4, NDUFS8, NFKB1, NFKBIA, NGEF, NME1, NPC2, NRAS, NSUN2, NTRK1, NUDT3, NUP214, OASL, OPCML, OPN4, OR12D3, OR52K1, OSBPL8, OSR2, PAF1, PANK2, PARP2, PASK, PBX1, PBX3, PCDHGB3, PCK2, PCNA, PDC, PDGFA, PDGFRA, PDZK1, PEA15, PES1, PEX6, PFN2, PHC1, PHGDH, PHLDA1, PHYH, PIGC, PIGL, PIK3IP1, PIK3R2, PIP5K1A, PKN2, PKP2, PLXNC1, PMM1, POLR2B, POU3F3, POU3F4, PPAN, PPARA, PPBP, PPME1, PPP1R11, PPP1R14C, PPP1R14D, PPP1R1A, PPP2R5B, PPP2R5D, PPP3CC, PRC1, PRDM2, PRICKLE1, PRL, PRMT2, PRSS2, PRXL2B, PSAT1, PSD3, PSG3, PSMB1, PSMD1, PTHLH, PTPN18, RAB29, RAB31, RABEP2, RAD51, RADX, RAET1E, RAPH1, RBL1, REEP3, REL, RERE, RFXAP, RGS2, RGS4, RGS8, RHAG, RIIAD1, RIPOR2, RNF126, RNF19B, ROBO3, RPL23A, RPL24, RPL37A, RPL8, RPRD1A, RPS13, RPS23, RPS6KA1, RRBP1, RRP12, S100B, SCRT1, SCUBE2, SEH1L, SELENON, SEMG1, SERPINE1, SFXN3, SKAP2, SKIL, SLC15A2, SLC16A3, SLC20A1, SLC27A1, SLC38A11, SLC67A2, SLC6A14, SLC6A2, SLCO4A1, SLF1, SOCS1, SOCS3, SOHLH2, SOX9, SPAG1, SPP1, SPTBN2, SRSF5, SSBP2, ST13, STOML3, STOX1, STXBP5L, SULT1A1, SYCP2, SYNCRIP, SYT1, TAAR9, TAB3, TAF1C, TAL1, TAOK1, TARBP2, TARP, TCTN2, TDRD1, TEAD4, TERF2IP, TFB2M, TIPE1, TLCD4, TMEFF2, TMEM115, TMEM120A, TMEM150A, TMEM45B, TMSB10, TNFRSF1B, TNIP1, TP53, TPTE, TRAM1, TRIM56, TSC22D1, TSC22D3, TSPAN3, TST, TTK, TUBB2B, TUBB3, TXNDC11, TYMS, UBXN2B, UMPS, UQCRFS1, USP13, USP6NL, VAT1, VCL, WARS2, WDR62, WNT5B, WNT7B, XAF1, XBP1, YRDC, ZFP36L1, ZMYND11, ZNF24, ZNF532, ZNF84, ZNF91, ZW10

Column: ADVS-8-2101458-s013.xlsx-S_Table_8_3_GSE21032-Unnamed_191
Caption: Supporting Table 8.3  Click here for additional data file
Genes (438): AAK1, ABCA12, ABRAXAS2, ABTB2, ACHE, ADAM8, ADD3, ADH5, ADM, AKR1B10, ALDH1A1, AMFR, ANGPTL4, ANXA1, ANXA8L1, AP1B1, APC2, APOBR, ARHGEF12, ARL4C, ART1, ASB9, ATF5, ATP2B1, ATXN1, B3GALNT1, BACE2, BCAR3, BDH1, BDNF, BEX4, BIK, BMERB1, BPHL, BRINP3, BRPF3, BUB3, C1QTNF7, C1orf54, C21orf91, C3orf52, C5AR1, CA8, CACNA2D2, CALR, CAP1, CCDC121, CCDC93, CCKBR, CCNE2, CCNF, CCR1, CD2, CD47, CDA, CDC23, CDC42, CDC42SE1, CDK2, CDKL3, CDKN3, CEACAM1, CELF4, CENPH, CENPM, CEP97, CETN2, CHRAC1, CHRNG, CNIH2, COL4A2, COL9A1, COTL1, CPEB4, CSE1L, CTBS, CTSF, CXCL1, CXCL12, DCAF6, DDOST, DENND1A, DKK1, DNA2, DOCK4, DPM1, DPYSL3, DPYSL4, DRAM1, DSC2, DUSP10, DYRK3, E2F1, EBNA1BP2, ECH1, EED, EFCAB6, EGFR, EHD1, EIF2S2, EIF3L, EIF4E3, ELK3, ELMOD1, EML2, EPHA2, EPN1, ERMP1, ESRP2, EVPL, F2, FAM131A, FAM181B, FAM234B, FAM43A, FANCD2, FBXO6, FCGR2C, FCN1, FCRLB, FGF22, FIBIN, FIP1L1, FLG, FLI1, FLT1, FOSL2, FOXD1, FPR1, FYB1, GABRE, GADD45A, GATA6, GFRA2, GHRHR, GJB4, GNAI3, GNG8, GNPTAB, GPAA1, GPER1, GREB1, GRK4, GSDME, H2AZ2, H3-3B, H3C14, H4C5, HBA2, HBB, HCAR2, HDAC2, HEY1, HIP1, HIP1R, HLA-DOA, HMGA1, HNRNPA3, HOXA1, HOXC13, HSPA8, ICAM2, IDI1, IFNA17, IFT80, IGF2BP1, IGSF3, IKBKE, IKBKG, IL10, IL16, IMMT, INO80B, IRF3, IRX5, ITGA3, ITIH4, KCNA2, KCNJ2, KCTD20, KDM7A, KIF11, KIF23, KIF2C, KIF5C, KLF8, KLHL4, KPNA1, KPNB1, LAGE3, LAMA1, LARP4, LAT2, LBR, LGMN, LIMD1, LMBRD2, LMO4, LPAR6, LPIN1, LRPPRC, LRRC49, LRRIQ3, LSM1, LSP1, LY6G6C, MAD2L1, MAEL, MAGEH1, MAP3K14, MAPK1, MARCKSL1, MCM3, MDP1, MEF2C, MEP1B, MFN1, MGAT3, MID1, MIER3, MMP24, MMP3, MRAP2, MRPS15, MRPS18A, MS4A1, MSH2, MSRB1, MT1HL1, MTMR2, MUC1, MYCBP, MYL12A, MYO6, MZB1, NAGA, NAV2, NCAM1, NCAPH2, NDC80, NDUFA5, NFIX, NFKB1, NFKB2, NOS1, NOTCH1, NPFF, NQO1, NRCAM, NUCKS1, NUP98, OPA1, OR52I1, OR5M9, ORC6, OXCT1, PACSIN1, PAGR1, PAXBP1, PDE5A, PDGFRA, PDHB, PDLIM2, PEG3, PGR, PHC3, PIGB, PIK3CD, PIK3R3, PITPNB, PLBD1, PLD3, PLGRKT, PMAIP1, POLR1D, POLR1G, PPP2R5C, PPP2R5E, PPP3CC, PRKACB, PRLH, PRLR, PRSS2, PRSS3, PRSS8, PSAT1, PSD4, PSMB1, PSMB10, PSMB3, PSMB5, PSMD2, PSMD8, PSME4, PSPH, PTCD1, PTGR1, PTP4A3, PTPN13, PTPRD, RAB9A, RAE1, RAG1, RASSF2, RBKS, RBM25, RGL1, RGS20, RHD, RHOBTB3, RIF1, RIPK1, RNASE1, RND3, RNF138, RNF149, RNF6, RNF7, RORA, RPL38, RPS14, RPS6KA2, RRAS2, RYR2, S100A11, S1PR5, SAMD4A, SAP30, SART1, SAXO2, SCAF11, SCG2, SCOC, SCPEP1, SCRN2, SEMA3C, SFSWAP, SGK1, SHC1, SIAH2, SIM2, SLC1A4, SLC20A2, SLC25A32, SLC25A37, SLC27A3, SLC37A3, SLC46A1, SLC9A4, SMAD3, SMTNL2, SMURF1, SNORC, SORBS2, SPRR2B, SPRYD3, SPRYD7, SRPK1, SRSF10, SSNA1, ST13, STK10, STX16, SUCNR1, SURF2, SYNE4, TACC1, TARBP1, TBC1D23, TCF7L1, TCTA, TERT, TESPA1, TFEC, TGIF2LY, TGM2, THY1, TIAM1, TLE3, TLK1, TMC6, TMED2, TMEM131L, TMEM184A, TMEM245, TMEM38A, TMEM59, TMEM86B, TMT1A, TNFAIP1, TNKS, TOR1AIP1, TPI1, TPR, TREM1, TRIM59, TRPV1, TSHZ1, TSPAN13, TUBB6, TUSC3, TXNDC16, UBA1, UBE2H, UBE2L6, UGCG, UNCX, UNG, UQCRC2, USP34, USP9X, UTP14A, UVRAG, VDAC3, VEGFA, VPS13C, WARS1, WDR45B, WIPF1, WNT4, XPO6, YPEL5, YWHAB, ZBTB8A, ZC3H12C, ZC3H8, ZDHHC13, ZNF133, ZNF14, ZNF274, ZNF350, ZNF398, ZNF532, ZNF540, ZNF573, ZNF574, ZNF780B, ZNF800

Column: ADVS-8-2101458-s013.xlsx-S_Table_8_3_GSE21032-Unnamed_192
Caption: Supporting Table 8.3  Click here for additional data file
Genes (434): A2M, ABCD2, ACAA2, ACACA, ACAT2, ACLY, ACP3, ACTG2, ADAMTS20, ADAMTS5, ADSL, AGFG1, AGMAT, AGPAT5, AK1, AKR1A1, AKR1C1, ALDH1B1, ALG1, ALS2, ALX3, ANKRD1, ANLN, ANO1, ANP32B, ANXA3, AP1S3, APLP2, APOC2, APOH, ARHGAP11A, ARHGDIA, ARIH1, ARL6IP5, ASCL2, ASF1B, ASGR1, ATG10, ATL3, ATP2A2, ATP5MC1, ATP6V0B, AURKB, B2M, B3GNT3, BAHD1, BBS1, BBS4, BCL2L11, BHLHE41, BMI1, BNIP3, BSG, BTBD3, BTD, BTRC, BUB1, C12orf75, C1GALT1, C1QA, C1QL1, C1S, C2, C6orf132, CADM1, CALD1, CALML3, CAMK2D, CAPN6, CAST, CBFA2T3, CBX4, CC2D2A, CCDC71, CCL4, CCR9, CD59, CD9, CD93, CDC16, CDC73, CDK10, CEBPZ, CEP120, CERS5, CES1, CHD4, CHSY1, CKAP2, CLCN2, CLDN23, CMC2, CNST, CNTN2, COL21A1, COL28A1, CPAP, CPM, CRLF3, CTCF, CUL4B, CXCR2, CYBB, CYC1, CYP21A2, DAB2, DAZAP2, DDT, DDX17, DDX46, DEGS2, DLG5, DLX2, DMPK, DNAJC10, DPP7, DSC3, DSG2, DUSP1, DUSP4, EEF1D, EFCAB10, ELAC2, EPHA2, ETFA, EVL, FADS2, FAM13A, FAM162A, FAM171A1, FAM3C, FAM78A, FBXO2, FFAR4, FGF11, FH, FHL2, FIGN, FKBP1A, FKBP3, FLI1, FOXA2, GADD45G, GAL, GALNT11, GALR2, GATAD2A, GCNT2, GNA14, GOLM1, GPI, GPR68, GRPR, GSTM4, H1-0, H4C13, HABP4, HCFC1R1, HDAC11, HGD, HIF1A, HK2, HLA-DMA, HNRNPH2, HOMER1, HOXA5, HOXB5, HP, HP1BP3, HRH1, HSPD1, ICAM3, ICOS, IDH1, IER3, IFNK, IL11RA, IL17A, IL7, INPP5F, IRAG2, IRF2BP1, IRF7, ISYNA1, ITIH2, ITM2A, ITPKB, ITPKC, ITPR1, JHY, JUN, KAZALD1, KCNA5, KCNMB4, KIF14, KIF20A, KITLG, KLF10, KNL1, KRT17, LARP7, LBX2, LCA5L, LCN2, LDB1, LGALS9, LGMN, LHFPL2, LIPC, LRIF1, LYN, MAD2L1, MAGEA6, MAN1C1, MAN2B1, MANF, MAOB, MAP1A, MAP7D1, MAPK10, MAPRE2, MAVS, MBD3, MBTPS1, MCM6, MFF, MGAT5, MINPP1, MIP, MIS18A, MIS18BP1, MMP9, MPZL1, MRPS10, MRTO4, MSH2, MSX1, MT1E, MUC5AC, MX2, MXD4, MYBL1, MYCBP2, MYCN, MYL12A, MYL6, NCK1, NCOA5, NCOR1, NDUFA7, NDUFV1, NEURL4, NFE2, NFIB, NFKBIE, NIBAN1, NOB1, NOP56, NRP2, NUP107, OLR1, OR51D1, OR5B17, ORC2, OSGIN2, OTC, OXLD1, P2RY4, PARD3, PCDH10, PCYOX1L, PDE4DIP, PDE7A, PDGFB, PDLIM3, PDP2, PERP, PFDN2, PGAP3, PGM2, PHTF1, PIAS3, PICK1, PIERCE1, PIR, PITPNB, PLAUR, PLS1, POLR1D, POU2F2, POU4F1, PPP1R14A, PPP1R15A, PPP2CB, PPP3CA, PPP3CB, PRDM1, PRF1, PRKCA, PRKDC, PRRC2C, PRUNE1, PSMA4, PSMA7, PSMB7, PSME4, PTBP3, PTDSS2, PTGES3, PTPRD, PURB, PZP, QKI, RAD17, RAPGEF6, RBBP4, RFTN1, RGS5, RIF1, RIMS3, RNF128, RNF17, RNMT, RPE, RPL12, RPL39, RPN1, RPS15, RPS18, RPS5, RPS6, RPS6KA3, RPS9, RTN4, S1PR4, SBK1, SCAF1, SCAMP3, SEC16A, SEC22B, SEC24C, SEL1L, SEMA6A, SEPHS1, SERINC2, SERPINB4, SFRP1, SGK3, SH3BP5, SH3GL2, SHPK, SHTN1, SKAP2, SKP1, SLC25A12, SLC25A24, SLC29A1, SLC2A1, SLC35B4, SLC9A1, SLCO2A1, SMAD7, SMARCD3, SMCO4, SMPD1, SMTN, SMYD5, SOCS2, SPACA6, SPRY4, SPRYD7, SRD5A2, STK38L, STON2, SUCLG1, SUPT20H, SUZ12, SYNJ2BP, TACC1, TBPL1, TEAD2, TECR, TEX101, TFAM, TFDP1, TGIF2, TIPARP, TLR2, TMCO6, TMED1, TMEM123, TMEM131L, TMEM45B, TMTC1, TMX4, TNFRSF1A, TNRC18, TOB1, TRIAP1, TRIM21, TRIM37, TROAP, TSC22D2, TSEN2, TUBB3, TXNRD3, UBA7, UBD, UBE2C, UBQLN2, UFL1, UGCG, UNC13A, USP1, USP4, VEGFB, WDR6, WFDC12, WNK1, XDH, XYLT1, XYLT2, YARS1, ZBED3, ZBED4, ZBTB46, ZBTB8A, ZFP36L1, ZKSCAN1, ZNF341, ZNF385A, ZNF548, ZNF749, ZSWIM7

Column: ADVS-8-2101458-s013.xlsx-S_Table_8_3_GSE21032-Unnamed_193
Caption: Supporting Table 8.3  Click here for additional data file
Genes (434): ABCA4, ABCA5, ABCC1, ACP3, ADGRL3, AGBL2, AHCYL2, AHNAK2, AKAP5, AKIRIN2, ALAS1, ALDH1A1, ALOX12, AMD1, ANAPC15, ANKRD35, ANP32E, ANXA5, AP1G2, AP5S1, APOC3, AQP5, ARF1, ARHGAP11A, ARHGAP12, ARMCX3, ARRDC4, ASAH1, ASPM, ATP5ME, ATP8B4, AXL, BAIAP2L1, BBC3, BCAP31, BCL2L1, BDH2, BLCAP, BMP3, BPGM, BPIFA1, BRCA1, BRINP2, C1R, CACNB3, CBR3, CBX1, CBX2, CBX4, CCDC172, CCDC69, CCK, CCL2, CCND1, CD28, CD40, CD46, CD5L, CD81, CDC20, CDC50B, CDH1, CDK2AP2, CEMIP, CENPI, CENPK, CEP290, CEP57, CFH, CHST15, CHUK, CIAO2B, CKAP4, COBL, COL5A3, COPS3, CORO2B, CRABP2, CREBL2, CRIPTO, CRYBB1, CTDSPL2, CTH, CX3CL1, CXCL13, CXCL5, CXCR3, CYB561, CYCS, DAZAP1, DCLK1, DCUN1D5, DEF6, DHFR, DISP3, DLX2, DPT, DR1, DRD5, DYNC2H1, DYNC2I1, EDEM1, EFNA1, EFNB1, EIF2S2, EIF2S3, ELOA, ELP1, ENDOG, ENO1, EPCIP, EPHX1, EPN3, ERCC6, ERO1B, F5, FAAH, FADS1, FAM227B, FAM241B, FANCM, FARSA, FAS, FCAMR, FCMR, FECH, FGA, FGGY, FHIP2B, FILIP1L, FJX1, FKBP5, FNBP1L, FUBP1, FUCA1, GAA, GART, GGN, GIGYF1, GIPC2, GJB3, GNG10, GOLGA2, GOT2, GPC1, GPSM2, GRK5, GTPBP1, H3C2, H4C14, HAVCR2, HDLBP, HERC2, HIGD1A, HJURP, HMOX2, HRH1, HSBP1, HSP90AA1, HSPA4L, HTRA2, HTT, IBTK, ICAM4, IDH2, IFNA21, IGFBP3, IGFBP4, IGFBP7, IL11RA, IL17B, IL17D, IL33R, IMPG1, INHBE, INPP4B, INTS6L, IRAG2, IRAK2, IRS1, ITGA2, ITM2C, JAG1, KCTD11, KLHL18, KRT16, KYAT1, LAG3, LAMA2, LAMC2, LAMTOR1, LBP, LCP2, LGALS12, LIX1L, LPIN1, LRRC8C, LY6E, MAGEA6, MAN2B2, MAP4K2, MAPK1IP1L, MAPK6, MAPK8IP1, MAPK9, MAPT, MARCKS, MAST2, MCM3, MFAP2, MFHAS1, MGST3, MIEF1, MINDY1, MKI67, MLF1, MOV10, MPI, MRPL13, MRPS12, MRS2, MTMR6, MUC13, MVD, MYCBP2, MYL4, NAV2, NEDD4L, NEO1, NET1, NEUROG3, NFAT5, NFYA, NHERF1, NHLH1, NKG7, NKX3-1, NLK, NOD1, NOL6, NOP14, NPC1, NR1D2, NRP1, NT5DC1, NUP50, NYNRIN, OAS2, OR1L8, OR4A15, OR52A5, OR8B4, OS9, P2RY6, PAPSS1, PARP2, PARPBP, PC, PCNX1, PDE1A, PDE4DIP, PDGFA, PDGFRA, PDP1, PGAP1, PGC, PGM1, PHB1, PIGC, PKP1, PLA2G2E, PLA2G7, PLD3, PLPP3, PLPPR3, POLD4, POMT2, POU3F4, PPA1, PPIB, PPP4C, PRAP1, PRB1, PRKCB, PRKX, PRMT2, PRPF38B, PRPS2, PSMA8, PSMB10, PSMB8, PSMD3, PSMF1, PTGDS, PTPRK, QRFPR, QSER1, RAB11FIP1, RAB13, RAB2A, RAB33A, RAB3GAP1, RAB4A, RAC2, RALB, RAMP3, RASEF, RECK, RETSAT, RFC2, RGS11, RHOT1, RIN1, RMI1, RNF122, RNF213, RNF4, RNGTT, ROPN1L, RORA, RP9, RPA2, RPA3, RPL21, RPL22, RPL36, RPL37A, RPL41, RPS15A, RPS27A, RSF1, RUNX1T1, RXFP3, RXFP4, S100A10, SACK1A, SDHA, SEC24A, SERPINA1, SERPINH1, SETX, SFRP1, SFTPB, SGCB, SGMS1, SH3GLB2, SIAH1, SIMC1, SKP2, SLC16A9, SLC19A1, SLC20A1, SLC22A23, SLC2A2, SLC44A4, SLC7A11, SLC7A9, SLCO1A2, SLIT2, SMIM43, SMPD1, SNIP1, SNRPD2, SNTB2, SPATS2L, SPOPL, SRL, SRRM1, SSR1, STAM, STARD7, STAT1, STK32B, STMN2, STOML3, STRN3, SULF2, SULT1B1, SUMO1, SUPT4H1, SURF1, TAF1, TCAF1, TCF12, TCIRG1, TEX14, TIGD6, TLK2, TMEM171, TMEM33, TMEM53, TMEM88, TMPO, TNFSF10, TPR, TPRG1, TPRKB, TREM2, TRIAP1, TRIM24, TRMT61A, TRNP1, TRPM4, TSC22D1, TTF1, TTK, TUBAL3, TUFT1, TULP3, TULP4, UBA52, UBE2A, UBE2K, UBE2T, UGT1A1, USP6, USPL1, VAT1, VEGFC, VEZT, VGF, VOPP1, WIPF1, WNT5A, WTAP, ZBED11, ZC3HAV1L, ZEB1, ZNF160, ZNF354A, ZNF593, ZNF621, ZNF736, ZNRF4
